Paper: PMC12700831
Source: Rummagene, which extracts columns of genes from supplementary tables. Genes are given as human symbols even where the study used another organism, and not in the table's order.

Column: 41594_2025_1680_MOESM4_ESM.xlsx-D9_EC_Hits_2_5FC_Filtered_Out-Mapped_Gene_Symbol
Genes (333): AASS, ABCD3, ACIN1, ACTB, ACTG2, ACTN4, ACTR2, ACTR3, AIMP1, ALB, ANXA1, ANXA2, AQP3, ARF4, ARGLU1, ARPC2, ATAD3A, ATP1A1, ATP2A2, ATP5F1A, ATP5F1B, ATP6V1A, BAIAP2L1, BASP1, C3, C4A, CAPZA1, CAPZB, CASP14, CCT3, CCT6A, CD9, CDC42, CEP120, CFAP20, CFL1, CHMP4B, CHMP5, CHRNA2, CKAP4, CLIC1, CLINT1, CLTC, CMAS, COPB2, CPSF6, CSNK1A1, CSTB, CTNND1, CYCS, DARS1, DBT, DCD, DCTN2, DDX17, DDX46, DDX5, DHX30, DLAT, DLST, DNAJA2, DNAJB6, DSC1, DSG1, DSP, DSTN, DYNC1H1, DYNC1I2, DYNC1LI2, DYNLL1, EEF1A1, EEF2, EIF2S3, EPPK1, EPS15L1, ERH, ERLIN1, ERLIN2, EZR, FAM120A, FAU, FLG, FLNA, FN1, FXR1, GAPDH, GLUL, GNAI2, GNB2, GNG12, GOT2, GPKOW, GPNMB, GSN, GSTP1, H1-0, H1-10, H1-3, H1-4, H1-5, H2AC20, H2AX, H2AZ2, H2BC18, H2BC26, H3-3B, H3-4, H4C4, HACD3, HADHA, HADHB, HBD, HBE1, HMGA1, HNRNPA1, HNRNPA2B1, HNRNPC, HNRNPD, HNRNPH1, HNRNPK, HNRNPM, HNRNPR, HNRNPU, HRNR, HSP90AA1, HSPA1B, HSPA5, HSPA8, HSPA9, HSPB1, HSPD1, IDH2, IMMT, IMPDH2, IQGAP1, JUP, KIF5B, KRT1, KRT10, KRT13, KRT14, KRT15, KRT16, KRT17, KRT18, KRT19, KRT2, KRT4, KRT5, KRT6A, KRT6B, KRT7, KRT8, KRT9, KTN1, LGALS3BP, LMNA, LRPPRC, LRRC57, LRRC59, LUC7L, LUC7L2, LUC7L3, MACROH2A1, MACROH2A2, MAP7, MTUS1, MYH10, MYH14, MYH9, MYL12B, MYL6, MYO1B, MYO1D, MYO6, NCKAP1, NME2, NPM1, NUCLEOLIN, NUDT21, ODAD1, ODF2, PCM1, PDCD6IP, PDHX, PFN2, PGAM5, PKM, PLEC, PPIA, PPIB, PPIG, PRDX1, PRDX5, PRP4K, PSMD13, RAB10, RAB11A, RARS1, RBM39, RBMX, RCC2, RHOC, RNPS1, RPL10, RPL10A, RPL11, RPL12, RPL13, RPL13A, RPL14, RPL15, RPL17, RPL18, RPL18A, RPL19, RPL21, RPL23, RPL23A, RPL24, RPL27, RPL27A, RPL28, RPL29, RPL3, RPL30, RPL31, RPL32, RPL34, RPL35, RPL35A, RPL36A, RPL37A, RPL4, RPL5, RPL6, RPL7, RPL7A, RPL8, RPL9, RPLP0, RPLP1, RPLP2, RPS10, RPS11, RPS12, RPS13, RPS14, RPS15, RPS15A, RPS16, RPS18, RPS19, RPS2, RPS23, RPS24, RPS25, RPS26, RPS28, RPS3, RPS3A, RPS4X, RPS5, RPS6, RPS7, RPS8, RPS9, RRBP1, RUVBL1, RUVBL2, S100A11, S100A6, S100A7, S100A9, SAMHD1, SAP18, SEPTIN7, SFN, SHROOM3, SLC25A3, SLC25A4, SLC25A5, SLC25A6, SLK, SNRPB, SNRPD2, SON, SPTB, SRRM1, SRRM2, SRSF1, SRSF10, SRSF2, SRSF3, SRSF4, SRSF7, STOML2, SUB1, TAF15, TAGLN2, TCP1, TECR, THRAP3, TMED10, TMOD3, TOP1, TRA2B, TRIM21, TUBA1A, TUBA1B, TUBB2A, TUBB4A, TUBB4B, TUFM, TXN, U2AF2, UBA52, UIMC1, UPF1, VAPA, VDAC1, VDAC2, VDAC3, WDR33, WRNIP1, XRCC5, XRCC6, YES1, YWHAE, YWHAG, YWHAQ, YWHAZ, ZNF718

Column: 41594_2025_1680_MOESM4_ESM.xlsx-D9_EC_Hits_2_5FC_CRAPomeFilt-Mapped_Gene_Symbol
Genes (167): ACOT12, AGR2, ALB, ALDH1A1, ALDH3A1, ALDH3B1, ALOX15, ANKS4B, ARL3, ASS1, B2M, BAIAP2, BLOC1S6, BPIFA1, BPIFB1, C3, CAPN2, CAPS, CAV1, CAVIN1, CCDC17, CCDC39, CCDC78, CCNL1, CDH1, CDHR3, CDHR4, CEP152, CETN2, CFAP157, CFAP53, CFAP57, CIB1, CIBAR2, CIMAP1B, CLIC6, CLN6, CLU, CMAS, CMPK1, CNTNAP4, COQ9, COX7C, CP, CPSF6, CROCC, CROCC2, CRYAB, CTSB, CXCL17, DCDC2B, DCPS, DCTN2, DHX30, DIRAS3, DNAH5, DNAH9, DNAI1, DRC4, DTX3L, DYNC1H1, DYNC1I2, DYNC1LI2, EHD4, ENKUR, EPHX1, EPS15L1, ERICH3, FCGBP, FLOT2, FN1, GIPC1, GLIPR2, GLUL, GRN, GSN, GSTA1, HSBP1, HSD11B1, HSPA9, IFT140, IFT172, IFT52, IFT54, IFT74, IFT80, IFT81, IL16, KCNQ2, KTN1, LCN2, LRPPRC, LYPD2, MDK, MGST3, MLF1, MMAB, MMP10, MORC3, MTUS1, MUC5AC, MUC5B, MVP, MYO1E, NHERF1, NME7, NME9, NQO1, ODAD3, ODAD4, OSBPL10, OSBPL9, PACRG, PARP4, PARP9, PEX1, PIGR, PNPT1, PPL, PPP1R37, PRSS23, RAD51, RARRES1, ROPN1L, RP2, RPL12, RPL13A, RPL28, RPL9, RPLP1, RPLP2, RSPH1, RSPH4A, RSPH9, RSRC1, S100A10, S100A2, SCGB1A1, SDC4, SERPINB3, SETD7, SGPL1, SHROOM3, SLPI, SPACA9, SPATA18, SPRR2D, SQOR, SRP14, SRRM2, STOM, TMC4, TMT1A, TNC, TNFAIP1, TPPP3, TRAIP, TRIM21, TSGA10, UQCRQ, USP47, UVSSA, VPS4B, WDR11, WDR33, WFDC2, WRNIP1

Column: 41594_2025_1680_MOESM4_ESM.xlsx-D9_MC_Hits_2_5FC_Filtered_Out-Mapped_Gene_Symbol
Genes (285): ACIN1, ACTB, ACTG2, ACTN4, ACTR2, ACTR3, AIMP1, ALB, ANXA1, ANXA2, ARF4, ARGLU1, ARPC2, ATAD3A, ATP1A1, ATP2A2, ATP5F1A, ATP5F1B, ATP6V1A, BAIAP2L1, BASP1, CAPZA1, CAPZB, CASP14, CCT3, CCT6A, CFAP20, CFL1, CHMP4B, CHMP5, CKAP4, CLIC1, CLINT1, CMAS, COPB2, CSNK1A1, CSTB, CTNND1, CYCS, DARS1, DBT, DCD, DDX46, DDX5, DHX30, DLST, DNAJA2, DNAJB6, DSC1, DSG1, DSP, DSTN, DYNC1I2, DYNC1LI2, DYNLL1, EEF1A1, EEF2, EIF2S3, EPPK1, EPS15L1, ERH, ERLIN1, ERLIN2, EZR, FAU, FLG, FN1, FXR1, GAPDH, GNAI2, GNB2, GNG12, GOT2, GPKOW, GSTP1, H1-0, H1-10, H1-3, H1-4, H1-5, H2AC20, H2AX, H2AZ2, H2BC18, H2BC26, H3-3B, H3-4, H4C4, HACD3, HADHA, HADHB, HBD, HBE1, HMGA1, HNRNPA1, HNRNPC, HNRNPD, HNRNPH1, HNRNPK, HNRNPM, HNRNPR, HNRNPU, HRNR, HSP90AA1, HSPA1B, HSPA5, HSPA8, HSPB1, IDH2, IMMT, IQGAP1, JUP, KIF5B, KRT1, KRT10, KRT13, KRT14, KRT15, KRT16, KRT17, KRT18, KRT19, KRT2, KRT4, KRT5, KRT6A, KRT6B, KRT7, KRT8, KRT9, KTN1, LGALS3BP, LRRC59, LUC7L, LUC7L2, LUC7L3, MACROH2A1, MAP7, MTUS1, MYH10, MYH14, MYL12B, MYL6, MYO1B, MYO1D, MYO6, NCKAP1, NME2, PDCD6IP, PDHX, PFN2, PGAM5, PPIA, PRDX1, PRDX5, PRP4K, PSMD13, RAB10, RAB11A, RARS1, RBM39, RBMX, RCC2, RHOC, RNPS1, RPL10, RPL10A, RPL11, RPL12, RPL13, RPL13A, RPL14, RPL15, RPL17, RPL18, RPL18A, RPL21, RPL23, RPL23A, RPL24, RPL27, RPL27A, RPL28, RPL3, RPL30, RPL31, RPL32, RPL34, RPL35, RPL35A, RPL36A, RPL37A, RPL4, RPL6, RPL7, RPL7A, RPL8, RPLP0, RPLP1, RPLP2, RPS10, RPS11, RPS12, RPS13, RPS15, RPS15A, RPS16, RPS18, RPS19, RPS2, RPS23, RPS25, RPS26, RPS28, RPS3, RPS3A, RPS4X, RPS5, RPS6, RPS7, RPS8, RPS9, RRBP1, RUVBL1, RUVBL2, S100A11, S100A6, S100A7, S100A9, SAMHD1, SAP18, SFN, SHROOM3, SLC25A3, SLC25A4, SLC25A5, SLC25A6, SLK, SNRPB, SNRPD2, SON, SPTB, SRP14, SRRM1, SRRM2, SRSF1, SRSF10, SRSF2, SRSF3, SRSF4, SRSF7, STOML2, SUB1, TAF15, TAGLN2, TCP1, THRAP3, TMED10, TMOD3, TRA2B, TRIM21, TUBA1A, TUBA1B, TUBB2A, TUBB4A, TUBB4B, TUFM, TXN, U2AF2, UBA52, UIMC1, UPF1, VAPA, VDAC1, VDAC2, VDAC3, WDR33, WRNIP1, XRCC5, XRCC6, YES1, YWHAE, YWHAG, YWHAQ, YWHAZ

Column: 41594_2025_1680_MOESM4_ESM.xlsx-D9_MC_Hits_2_5FC_CRAPomeFilt-Mapped_Gene_Symbol
Genes (155): ACOT12, AGR2, ALB, ALDH1A1, ALDH3A1, ALDH3B1, ALOX15, ANKS4B, ARL3, ASS1, B2M, BAIAP2, BLOC1S6, BPIFA1, BPIFB1, C3, CAPN2, CAPS, CAV1, CAVIN1, CCDC17, CCDC39, CCDC78, CCNL1, CDH1, CDHR3, CDHR4, CEP152, CETN2, CFAP157, CFAP53, CFAP57, CIB1, CIBAR2, CIMAP1B, CLIC6, CLN6, CLU, CMAS, CMPK1, CNTNAP4, COQ9, COX7C, CP, CROCC, CROCC2, CRYAB, CTSB, CXCL17, DCDC2B, DCPS, DHX30, DIRAS3, DNAH5, DNAH9, DNAI1, DRC4, DTX3L, DYNC1I2, DYNC1LI2, EHD4, ENKUR, EPHX1, EPS15L1, ERICH3, FCGBP, FLOT2, FN1, GIPC1, GLIPR2, GRN, GSN, GSTA1, HSBP1, HSD11B1, IFT140, IFT172, IFT52, IFT54, IFT74, IFT81, IL16, KCNQ2, KTN1, LCN2, LYPD2, MDK, MGST3, MLF1, MMAB, MMP10, MORC3, MUC5AC, MUC5B, MVP, MYO1E, NHERF1, NME7, NME9, NQO1, ODAD3, ODAD4, OSBPL10, OSBPL9, PACRG, PARP4, PARP9, PEX1, PIGR, PNPT1, PPL, PPP1R37, PRSS23, RAD51, RARRES1, ROPN1L, RP2, RPL12, RPL13A, RPL28, RPL35A, RPLP1, RPS5, RSPH1, RSPH4A, RSPH9, RSRC1, S100A10, S100A2, SCGB1A1, SDC4, SERPINB3, SETD7, SGPL1, SLPI, SPACA9, SPATA18, SPRR2D, SQOR, STOM, TMC4, TMT1A, TNC, TNFAIP1, TPPP3, TRAIP, TRIM21, TSGA10, UQCRQ, USP47, UVSSA, VPS4B, WDR11, WFDC2, WRNIP1

Column: 41594_2025_1680_MOESM4_ESM.xlsx-EC_vs_MC_Common_UniqueHits-EC_Interactome
Genes (98): AGR2, ALDH1A1, ALDH3A1, ALDH3B1, ANKS4B, ARL3, ASS1, B2M, BAIAP2, BLOC1S6, BPIFA1, CAPN2, CAPS, CAV1, CCDC39, CCNL1, CDHR3, CDHR4, CFAP157, CHRNA2, CIB1, CIBAR2, CLIC6, CLN6, CLU, CNTNAP4, COQ9, COX7C, CP, CROCC2, CTSB, DCPS, DCTN2, DIRAS3, DNAH5, DNAH9, DNAI1, DTX3L, DYNC1H1, EHD4, EPHX1, FCGBP, FLOT2, GLIPR2, GSN, GSTA1, HSBP1, IFT140, IFT172, IFT52, IFT54, IFT74, IFT80, IFT81, IL16, KCNQ2, LCN2, LYPD2, MGST3, MLF1, MMAB, MMP10, MORC3, MTUS1, MVP, MYO1E, NHERF1, NME7, NME9, NQO1, ODAD3, ODAD4, OSBPL10, OSBPL9, PARP4, PARP9, PIGR, PPL, RAD51, RP2, RSPH4A, RSPH9, RSRC1, S100A10, S100A2, SDC4, SERPINB3, SETD7, SGPL1, SHROOM3, SLPI, SPATA18, STOM, TMT1A, USP47, VPS4B, WDR33, WFDC2

Column: 41594_2025_1680_MOESM4_ESM.xlsx-EC_vs_MC_Common_UniqueHits-MC_Interactome
Genes (118): ACOT12, AGR2, ALDH1A1, ALDH3A1, ALDH3B1, ALOX15, ANKS4B, ARL3, ASS1, BAIAP2, BPIFA1, BPIFB1, CAPN2, CAPS, CCDC17, CCDC39, CCDC78, CCNL1, CDH1, CDHR3, CDHR4, CETN2, CFAP157, CFAP53, CFAP57, CIB1, CIBAR2, CIMAP1B, CLIC6, CLN6, CLU, CMPK1, CNTNAP4, COQ9, COX7C, CP, CROCC, CROCC2, CRYAB, CTSB, DCDC2B, DCPS, DIRAS3, DNAH5, DNAH9, DNAI1, DRC4, DTX3L, EHD4, ENKUR, EPHX1, ERICH3, FCGBP, FLOT2, GIPC1, GLIPR2, GSN, GSTA1, HSBP1, IFT140, IFT172, IFT52, IFT54, IFT74, IFT80, IFT81, IL16, KCNQ2, LRPPRC, LYPD2, MDK, MGST3, MLF1, MMAB, MMP10, MORC3, MUC5B, MVP, MYO1E, NHERF1, NME7, NME9, NQO1, ODAD1, ODAD3, ODAD4, OSBPL10, OSBPL9, PACRG, PARP4, PARP9, PEX1, PIGR, PPL, PPP1R37, RAD51, ROPN1L, RP2, RSPH1, RSPH4A, RSPH9, RSRC1, S100A10, SERPINB3, SGPL1, SLPI, SPACA9, SPATA18, SQOR, STOM, TMC4, TMT1A, TPPP3, TRAIP, TSGA10, USP47, VPS4B, WDR11

Column: 41594_2025_1680_MOESM4_ESM.xlsx-EC_vs_MC_Common_UniqueHits-IMM
Genes (119): AGR2, ALB, ALDH1A1, ALDH3A1, ALDH3B1, ANKS4B, ARL3, ASS1, B2M, BAIAP2, BLOC1S6, BPIFA1, CAPN2, CAPS, CAV1, CCDC39, CCNL1, CDHR3, CDHR4, CFAP157, CIB1, CIBAR2, CLIC6, CLN6, CLU, CMAS, CNTNAP4, COQ9, COX7C, CP, CPSF6, CROCC2, CTSB, DCPS, DCTN2, DHX30, DIRAS3, DNAH5, DNAH9, DNAI1, DTX3L, DYNC1H1, DYNC1I2, DYNC1LI2, EHD4, EPHX1, EPS15L1, FCGBP, FLOT2, FN1, GLIPR2, GLUL, GSN, GSTA1, HSBP1, HSPA9, IFT140, IFT172, IFT52, IFT54, IFT74, IFT80, IFT81, IL16, KCNQ2, KTN1, LCN2, LRPPRC, LYPD2, MGST3, MLF1, MMAB, MMP10, MORC3, MTUS1, MVP, MYO1E, NHERF1, NME7, NME9, NQO1, ODAD3, ODAD4, OSBPL10, OSBPL9, PARP4, PARP9, PIGR, PPL, RAD51, RP2, RPL12, RPL13A, RPL28, RPL9, RPLP1, RPLP2, RSPH4A, RSPH9, RSRC1, S100A10, S100A2, SDC4, SERPINB3, SETD7, SGPL1, SHROOM3, SLPI, SPATA18, SRP14, SRRM2, STOM, TMT1A, TRIM21, USP47, VPS4B, WDR33, WFDC2, WRNIP1

Column: 41594_2025_1680_MOESM4_ESM.xlsx-EC_vs_MC_Common_UniqueHits-MAT
Genes (136): ACOT12, AGR2, ALB, ALDH1A1, ALDH3A1, ALDH3B1, ALOX15, ANKS4B, ARL3, ASS1, BAIAP2, BPIFA1, BPIFB1, CAPN2, CAPS, CCDC17, CCDC39, CCDC78, CCNL1, CDH1, CDHR3, CDHR4, CETN2, CFAP157, CFAP53, CFAP57, CIB1, CIBAR2, CIMAP1B, CLIC6, CLN6, CLU, CMAS, CMPK1, CNTNAP4, COQ9, COX7C, CP, CROCC, CROCC2, CRYAB, CTSB, DCDC2B, DCPS, DHX30, DIRAS3, DNAH5, DNAH9, DNAI1, DRC4, DTX3L, DYNC1I2, DYNC1LI2, EHD4, ENKUR, EPHX1, EPS15L1, ERICH3, FCGBP, FLOT2, FN1, GIPC1, GLIPR2, GLUL, GSN, GSTA1, HSBP1, HSPA9, IFT140, IFT172, IFT52, IFT54, IFT74, IFT80, IFT81, IL16, KCNQ2, KTN1, LRPPRC, LYPD2, MDK, MGST3, MLF1, MMAB, MORC3, MUC5B, MVP, MYO1E, NHERF1, NME7, NME9, NQO1, ODAD3, ODAD4, OSBPL10, OSBPL9, PACRG, PARP4, PARP9, PEX1, PIGR, PPL, PPP1R37, RAD51, ROPN1L, RP2, RPL12, RPL13A, RPL28, RPL35A, RPL5, RPL9, RPLP1, RPS5, RSPH1, RSPH4A, RSPH9, RSRC1, S100A10, SERPINB3, SGPL1, SLPI, SPACA9, SPATA18, SQOR, STOM, TMC4, TMT1A, TPPP3, TRAIP, TRIM21, TSGA10, USP47, VPS4B, WDR11, WRNIP1

Column: 41594_2025_1680_MOESM5_ESM.xlsx-Extended_Data_Figure_5-Unnamed_3
Genes (236): ACTB, ACTR3, ADD2, ADGB, AGO2, AHNAK, AK7, AK8, ALB, ALDH1A1, ANK1, ANKRD42, ANXA1, ANXA11, ANXA2, ANXA4, ANXA5, ANXA7, AP2A1, AP2A2, AP3B1, AP3D1, AP3M1, ARMC3, ATG16L1, CACNB3, CAPS, CCDC170, CCDC181, CCDC40, CCT2, CCT3, CCT4, CCT6A, CCT7, CCT8, CEP120, CEP131, CEP135, CEP41, CFAP57, CFAP58, CFAP69, CFAP70, CGN, CKAP5, CLCA1, CLTC, COL14A1, COL1A1, COPA, CPNE3, CROCC, CROCC2, DCN, DDB1, DDX39B, DDX6, DHX15, DHX29, DHX30, DMBT1, DNAAF9, DNAH10, DNAH11, DNAH2, DNAH3, DNAH5, DNAH7, DNAH9, DNAI2, DNAI3, DNAI7, DNAJB13, DNAL1, DNALI1, DSP, DTHD1, DYNC1H1, DYNC2I1, ECT2L, EEF1A1, EEF2, EFCAB7, EFTUD2, EIF2S1, EIF3A, EIF3E, EIF3G, EIF3L, EIF5B, EML2, EML3, EML4, EPB41, EPPK1, EPRS1, ERICH3, EZR, FLNB, GSN, H1-4, H2BC11, HADHA, HBB, HDAC1, HDLBP, HNRNPD, HNRNPU, HP1BP3, HSD17B10, HSP90AA1, HSP90B1, HSPA1B, HSPA5, HYDIN, IFI44, IFI44L, IFT122, IFT140, IFT172, IFT38, IFT52, IFT56, IFT57, IFT74, IFT80, ILF2, ILF3, KIF2A, LARS1, LCA5, LMNA, LMNB1, LRPPRC, LRRC45, LTF, MAP1B, MATN1, MECP2, MNDA, MTHFD1, MUC5AC, MVP, MYBBP1A, MYH14, MYH9, MYL6, MYO1B, MYO1C, MYO6, NME9, NPHP4, ODAD1, ODAD2, ODAD4, ODF2, P4HB, PA2G4, PABPC1, PADI2, PDIA4, PLEC, PPP2R1A, PPP2R5A, PRKAR2A, PRPF8, PSMC3, PSMD11, RACK1, RARS1, RGL3, RPGRIP1L, RPL3, RPL4, RPL5, RPL6, RPL7, RPL7A, RPLP0, RPLP2, RPS11, RPS13, RPS14, RPS16, RPS18, RPS2, RPS3, RPS3A, RPS4X, RPS8, RPS9, RRBP1, RSPH14, RSPH4A, RSPH9, RTCB, RUVBL2, SF3A1, SF3B1, SF3B2, SF3B3, SMARCA5, SMARCC2, SMC1A, SMC3, SMU1, SND1, SNRNP200, SNRPD2, SPAG17, SPAG6, SPEF2, SPTA1, SPTAN1, SPTB, SPTBN1, SRSF1, SYNCRIP, TCP1, TMOD1, TOP1, TOP2B, TPM3, TSGA10, TTC21A, TUBA1B, TUBB, TUBB4B, UPF1, VCP, VIM, VWA3B, WDR35, WDR49, YWHAH

Column: 41594_2025_1680_MOESM5_ESM.xlsx-Extended_Data_Figure_5-Unnamed_8
Genes (80): ACTB, ACTR3, AHNAK, AK8, ALB, ANK1, ANXA1, ANXA2, AP2A1, AP2A2, AP3B1, ATG16L1, CCT2, CCT4, CCT6A, CCT8, CFAP69, CFAP70, COL14A1, CROCC2, DHX15, DNAH11, DNAH5, DNAH9, DNAI2, DNAL1, DYNC1H1, ECT2L, EEF1A1, EFTUD2, EIF3A, EIF3E, EML4, ERICH3, EZR, GSN, H2BC11, HADHA, HBB, HNRNPU, HSP90AA1, HSPA1B, IFI44, IFT172, IFT38, IFT52, IFT56, IFT57, IFT74, LMNA, MUC5AC, MYH9, MYL6, NME9, ODAD1, ODAD4, PABPC1, PPP2R1A, PPP2R5A, PRPF8, PSMD11, RPS3, RSPH14, RSPH4A, RSPH9, RUVBL2, SF3B1, SF3B3, SND1, SNRNP200, SNRPD2, SPAG17, SPAG6, SPEF2, SPTA1, SPTB, TUBA1B, TUBB, TUBB4B, VCP

Column: 41594_2025_1680_MOESM5_ESM.xlsx-Extended_Data_Figure_5-Unnamed_12
Genes (6): DNAH11, DNAH5, DNAH9, DNAI2, DNAL1, NME9
